Paper: PMC10337180 (part 1 of 2)
Gene lists read by software from the paper's tables and supplementary files (Rummagene). Names were converted to human gene symbols, whatever the organism studied; row order is not kept.

Column: 13195_2023_1242_MOESM2_ESM.pdf-1-KLC3
Caption: From the **1**  Additional file 2: Supplementary Table 1. APOE4 follow-up versus baseline significant differentially expressed genes. Supplementary Table 2. APOE4 non-carriers follow-up versus baseline significant differentially expressed genes. Supplementary Table 3. Cell deconvolution contributions generated using CIBERSORT. Supplementary Table 4. Amyloid non-accumulators follow-up versus baseline significant differentially expressed genes. Supplementary Table 5. Follow-up versus baseline significant differentially expressed genes in amyloid negative-positive and amyloid positive-positive individuals. Supplementary Table 6. Follow-up versus baseline significant differentially expressed genes in amyloid negative individuals. Supplementary Table 7. Direct association scores of significant differentially expressed genes at follow-up versus baseline in APOE4 carriers. Supplementary Table 8. Direct association scores of significant differentially expressed genes at follow-up versus baseline in amyloid negativepositive and amyloid positive-positive individuals. Supplementary Table 9. APOE4 carriers gene set enrichment analysis gene ontology upregulated. Supplementary Table 10. APOE4 non-carriers gene set enrichment analysis gene ontology upregulated. Supplementary Table 11. APOE4 carriers gene set enrichment analysis gene ontology downregulated. Supplementary Table 12. APOE4 non-carriers gene set enrichment analysis gene ontology downregulated. Supplementary Table 13. Amyloid non-accumulators gene set enrichment analysis gene ontology upregulated. Supplementary Table 14. Amyloid non-accumulators gene set enrichment analysis gene ontology downregulated. Supplementary Table 15. Amyloid negative-positive/positive-positive gene set enrichment analysis gene ontology upregulated. Supplementary Table 16. Amyloid negative-negative gene set enrichment analysis gene ontology upregulated. Supplementary Table 17. Amyloid negative-positive/positive-positive gene set enrichment analysis gene ontology downregulated. Supplementary Table 18. Amyloid negative-negative gene set enrichment analysis gene ontology downregulated. Supplementary Table 19. Baseline Blue module enrichment. Supplementary Table 20. Follow-up Blue module enrichment. Supplementary Table 21. Follow-up Turquoise module enrichment
Genes (33): ABLIM3, AQP10, CAPN5, CLDN5, DGKK, E2F2, EPB42, ESPN, FZD5, GJC2, GPR146, GYPB, IGF2, KLF1, KRT1, MAP2K3, MPIG6B, MPL, MRC2, MYZAP, NPRL3, PLEK2, RHOBTB1, RUNDC3A, SLC38A5, SLC6A9, SMIM1, SPTB, TBXA2R, TMCC2, TMEM158, TSPAN9, XK

Column: 13195_2023_1242_MOESM2_ESM.pdf-2-STRADB
Genes (33): ACRBP, AQP1, ASAP2, ASCC2, ATP1B2, BCL2L1, DCAF12, DIPK1B, FAAH2, FAM124A, FBXO7, GYPC, IFIT1B, ITGB3, ITGB5, LTBP1, MARCHF8, NFIX, NRGN, PVALB, RGS6, SEC14L5, SFRP2, SMIM5, TAL1, TENT5C, TGFB1I1, TMOD1, TREML1, TRIM58, TSPAN5, YBX3, ZNF385D

Column: 13195_2023_1242_MOESM2_ESM.pdf-4-RPS6
Genes (33): ATP5MJ, BCL2A1, BDH2, BEX2, CLEC2B, DBI, EEF1E1, HAUS1, HSPE1, LSM3, METTL18, MRPS18C, NDUFB3, PTS, RBIS, RPL21, RPL35, RPL35A, RPL41, RPS18, RPS20, RPS25, RPS29, S100A8, SLIRP, SMIM30, SNRPE, SUB1, TIMM8B, TOMM7, TXNDC9, YAE1, ZNF681

Column: 13195_2023_1242_MOESM2_ESM.pdf-23-SLC25A39
Genes (31): EEF1G, FLOT2, GLUL, IQGAP1, LILRB3, LITAF, LSP1, MT-ND4, MT-ND5, NSA2, PCGF5, PSMF1, RNF10, RPL13A, RPL15, RPL22, RPL29, RPL3, RPL30, RPL37, RPS13, RPS14, RPS16, RPS27A, RPS3, RPS5, RPS8, RPSA2, S100A11, XPO6, ZYX

Column: 13195_2023_1242_MOESM2_ESM.pdf-24-RPL5
Genes (29): RPL11, RPL21, RPL23, RPL24, RPL26, RPL27, RPL31, RPL34, RPL35, RPL35A, RPL36A, RPL39, RPL41, RPL6, RPL7, RPL9, RPS10, RPS15A, RPS17, RPS18, RPS20, RPS21, RPS24, RPS25, RPS27, RPS3A, RPS6, RPS7, TPT1

Column: 13195_2023_1242_MOESM2_ESM.pdf-25-SLC25A39
Genes (48): AKT2, B2M, CPPED1, FLOT2, FMNL1, GLUL, GRINA, GUCD1, HCLS1, HNRNPA1, HSP90AA1, IFITM2, IQGAP1, IQSEC1, KLF3, LILRB3, LITAF, MAP4K4, MARCHF8, MARF1, MBP, MT-ND4, MT-ND5, NCF1, NPM1, NSA2, PCGF5, PDZK1IP1, PIK3CD, R3HDM4, RACK1, RIPOR2, RNF10, RPL10, RPL12, RPL13, RPL22, RPL27A, RPL38, RPLP1, RPS2, RPS26, SELENBP1, SIRPB1, STAT6, TLN1, UBN1, WIPF1

Column: 13195_2023_1242_MOESM2_ESM.pdf-26-RPS5
Genes (51): DEFA1, EEF1A1, EEF1G, RPL10A, RPL11, RPL13A, RPL14, RPL15, RPL19, RPL21, RPL23, RPL23A, RPL24, RPL26, RPL27, RPL29, RPL3, RPL30, RPL32, RPL35, RPL35A, RPL36, RPL36A, RPL37, RPL4, RPL41, RPL5, RPL6, RPL7, RPLP0, RPS10, RPS11, RPS13, RPS14, RPS15A, RPS16, RPS17, RPS18, RPS20, RPS21, RPS24, RPS25, RPS27, RPS27A, RPS29, RPS3, RPS6, RPS7, RPS8, RPSA2, TPT1

Column: 13195_2023_1242_MOESM2_ESM.pdf-27-RPL17-C18orf32
Genes (5): RPL31, RPL34, RPL39, RPL9, RPS3A

Column: 13195_2023_1242_MOESM2_ESM.pdf-28-NRGN
Genes (48): ALAS2, BASP1, BCL2L1, CNN2, DCAF12, DMTN, FBXO7, FLOT2, FTL, GLUL, GUCD1, GYPC, IFITM2, IQGAP1, LILRB3, LITAF, LSP1, MARCHF8, MIMS2, MKRN1, MSN, MT-ATP8, MT-CO1, MT-ND4, MT-ND5, NIBAN1, PCGF5, PPDPF, PSMF1, R3HDM4, RALBP1, RHOG, RNF10, RPL12, RPL27A, RPS9, S100A11, SLC25A39, SLC4A1, TLN1, UBN1, UBXN6, VASP, WAS, XPO6, YBX3, YPEL3, ZYX

Column: 13195_2023_1242_MOESM2_ESM.pdf-29-RPLP0
Genes (51): DEFA1, EEF1G, FAU, NSA2, RPL10A, RPL11, RPL13A, RPL15, RPL19, RPL21, RPL22, RPL23, RPL23A, RPL24, RPL27, RPL29, RPL3, RPL30, RPL32, RPL35, RPL35A, RPL36, RPL36A, RPL37, RPL4, RPL41, RPL5, RPL6, RPL7, RPS10, RPS13, RPS14, RPS15A, RPS16, RPS17, RPS18, RPS20, RPS21, RPS24, RPS25, RPS27, RPS27A, RPS29, RPS3, RPS3A, RPS5, RPS6, RPS7, RPS8, RPSA2, TPT1

Column: 13195_2023_1242_MOESM2_ESM.pdf-2101-Unnamed_0
Genes (8): BPGM, CYB5R3, FURIN, HDAC6, INPP5K, MPST, POP7, TMEM86B

Column: 13195_2023_1242_MOESM2_ESM.pdf-2104-Unnamed_1
Genes (8): ABCC4, BCL2L1, CALM3, PINK1, SLC2A1, SLC38A5, TF, TXNRD2

Column: 13195_2023_1242_MOESM2_ESM.pdf-2106-Unnamed_0
Genes (8): DNAJB2, HOOK3, KCNJ3, ME1, OCA2, PKM, SLC38A5, TOLLIP

Column: 13195_2023_1242_MOESM2_ESM.pdf-2107-Unnamed_0
Genes (6): CALM3, LARP1, NEIL2, REXO2, TENT5C, TXNRD2

Column: 13195_2023_1242_MOESM2_ESM.pdf-2115-Unnamed_0
Genes (8): CA1, EIF3B, FIS1, KCNJ3, PCGF5, POLD4, RIOK3, SYMPK

Column: 13195_2023_1242_MOESM2_ESM.pdf-2116-Unnamed_1
Genes (6): ABCC4, DNAJB2, EMC3, INPP5K, RDH11, TRIM58

Column: 13195_2023_1242_MOESM2_ESM.pdf-2118-Unnamed_0
Genes (9): ENTPD5, GATA1, HDAC6, MED25, NKIRAS2, POP7, SLC4A1, VLDLR, WASF2

Column: 13195_2023_1242_MOESM2_ESM.pdf-2119-Unnamed_1
Genes (6): ABCC4, BNIP3L, GNAS, SLC14A1, TMEM63B, TMOD1

Column: 13195_2023_1242_MOESM2_ESM.pdf-2120-Unnamed_1
Genes (8): FDFT1, HDAC6, INPP5K, RAB11B, SLC1A5, SLC2A1, STK11, TOLLIP

Column: 13195_2023_1242_MOESM2_ESM.pdf-2121-Unnamed_1
Genes (10): BCL2L13, EPB42, GFUS, GREM1, INPP5K, MAP2K7, MCOLN1, PKM, SLC38A5, TOLLIP

Column: 13195_2023_1242_MOESM2_ESM.pdf-2138-Unnamed_1
Genes (7): ALAS2, CARM1, CLSPN, FIS1, LGALS9, SLC2A1, UBB

Column: 13195_2023_1242_MOESM2_ESM.pdf-2140-Unnamed_0
Genes (5): CALM3, GREM1, SLC7A5, STK11, TFDP1

Column: 13195_2023_1242_MOESM2_ESM.pdf-2141-Unnamed_1
Genes (10): DMTN, FGF23, FOXO3, HSPB1, MARCHF2, PINK1, PIP4K2A, SESN3, SRRD, WASF2

Column: 13195_2023_1242_MOESM2_ESM.pdf-2147-Unnamed_0
Genes (8): CHPT1, GSPT1, HK1, NME4, PDK2, PIM1, PRDX2, ST3GAL1

Column: 13195_2023_1242_MOESM2_ESM.pdf-2148-Unnamed_0
Genes (9): ADIPOR1, ANK1, ATF5, CARM1, FOXO3, HOOK3, SLC48A1, WBP2, WNK1

Column: 13195_2023_1242_MOESM2_ESM.pdf-2149-Unnamed_0
Genes (8): ALDH5A1, ANK1, BLVRB, CDC34, FURIN, GSK3A, RIOK3, SCIN

Column: 13195_2023_1242_MOESM2_ESM.pdf-2150-Unnamed_1
Genes (10): AK1, BLVRB, BSG, CALM3, CHPT1, FIS1, GREM1, LGALS9, PPP2R5B, SNCA

Column: 13195_2023_1242_MOESM2_ESM.pdf-2151-Unnamed_0
Genes (10): DMTN, ECSIT, EPB41, HK1, LGALS9, NEDD4L, PIM1, SLC1A5, SNCA, WNK1

Column: 13195_2023_1242_MOESM2_ESM.pdf-2152-Unnamed_0
Genes (7): ARL6IP1, CALM3, CHPT1, GSK3A, KCNJ3, PIM1, YBX3

Column: 13195_2023_1242_MOESM2_ESM.pdf-2159-Unnamed_0
Genes (7): APOBEC3C, BLVRB, FURIN, GABARAPL2, MPST, NEIL2, SND1

Column: 13195_2023_1242_MOESM2_ESM.pdf-2160-Unnamed_0
Genes (9): APOBEC3C, BLVRB, FURIN, GBGT1, KAT2B, PINK1, TAL1, WBP2, ZDHHC2

Column: 13195_2023_1242_MOESM2_ESM.pdf-2161-Unnamed_1
Genes (10): CARM1, CRAT, GABARAPL2, GATA1, LGALS9, PSMD9, SLC38A5, SNCA, TOLLIP, WNK1

Column: 13195_2023_1242_MOESM2_ESM.pdf-2162-Unnamed_1
Genes (7): APOBEC3C, GREM1, KAT2B, NME4, SNCA, TFDP1, WDR13

Column: 13195_2023_1242_MOESM2_ESM.pdf-2163-Unnamed_1
Genes (9): BAG6, FURIN, GATA1, HSPB1, PINK1, SOX6, TNIP1, TRAK2, WASF2

Column: 13195_2023_1242_MOESM2_ESM.pdf-2164-Unnamed_1
Genes (9): CARM1, CHPT1, LGALS9, MAP2K2, MARCHF2, NEDD4L, ORMDL3, SESN3, ZDHHC2

Column: 13195_2023_1242_MOESM2_ESM.pdf-2168-Unnamed_0
Genes (8): CALM3, CRAT, ENTPD5, GPX1, POP7, PPM1A, UBB, WNK1

Column: 13195_2023_1242_MOESM2_ESM.pdf-2169-Unnamed_1
Genes (10): AGPAT3, GREM1, LGALS9, PEX10, PINK1, PRDX2, PSME4, STOML2, TPGS2, WNK1

Column: 13195_2023_1242_MOESM2_ESM.pdf-2170-Unnamed_0
Genes (10): APOBEC3C, CALM3, CHMP4B, FGF23, HAGH, KAT2B, LGALS9, MPST, SLC4A1, ZDHHC3

Column: 13195_2023_1242_MOESM2_ESM.pdf-2171-Unnamed_1
Genes (10): BRD4, DDB1, FGF23, GREM1, HK1, HOOK3, LGALS9, ORMDL3, RNF10, UBB

Column: 13195_2023_1242_MOESM2_ESM.pdf-2172-Unnamed_1
Genes (9): DMTN, EPB41, FBXO7, GREM1, LGALS9, OPTN, ORMDL3, RDH11, ZDHHC3

Column: 13195_2023_1242_MOESM2_ESM.pdf-2177-Unnamed_0
Genes (9): GPX1, LGALS3, NME4, ORMDL3, PNPLA2, POLL, RUNDC3A, SLC14A1, STOML2

Column: 13195_2023_1242_MOESM2_ESM.pdf-2178-Unnamed_0
Genes (10): ABCC4, AP2A1, EIF2AK1, HAGH, LGALS9, MED25, SESN3, SNCA, TMEM86B, ZDHHC3

Column: 13195_2023_1242_MOESM2_ESM.pdf-2179-Unnamed_1
Genes (9): APOBEC3C, CHMP4B, CRAT, DOCK7, SNCA, STK11, STOM, YBX3, YIPF6

Column: 13195_2023_1242_MOESM2_ESM.pdf-2181-Unnamed_1
Genes (8): ARL6IP1, CALM3, DAW1, FLCN, GDE1, SLC48A1, ST3GAL1, ZDHHC2

Column: 13195_2023_1242_MOESM2_ESM.pdf-2186-Unnamed_1
Genes (9): ATF5, BRD4, CALM3, DMTN, FURIN, MT2A, PNPLA2, POLL, SLC38A5

Column: 13195_2023_1242_MOESM2_ESM.pdf-2187-Unnamed_0
Genes (9): ANKH, CDC27, DMTN, GATA1, GPS2, GPX1, NAPA, NKIRAS2, SNCA

Column: 13195_2023_1242_MOESM2_ESM.pdf-2188-Unnamed_0
Genes (9): CALM3, CRAT, GREM1, KRT1, MAP2K2, SLC1A5, SLC43A1, TRAK2, ZDHHC2

Column: 13195_2023_1242_MOESM2_ESM.pdf-2189-Unnamed_0
Genes (7): CDC27, G6PD, GLUL, MARCHF6, MT2A, NEDD4L, STOML2

Column: 13195_2023_1242_MOESM2_ESM.pdf-2192-Unnamed_1
Genes (8): ABCC4, GUK1, HAGH, PCGF5, SNCA, STK11, TRPC3, WNK1

Column: 13195_2023_1242_MOESM2_ESM.pdf-2193-Unnamed_1
Genes (13): APOBEC3C, CARM1, FGF23, MARCHF2, NME4, PINK1, PPM1A, SHARPIN, SNCA, STOML2, TF, TPM1, WDR45

Column: 13195_2023_1242_MOESM2_ESM.pdf-2194-Unnamed_1
Genes (10): ARL6IP1, FTL, FURIN, KCNJ3, PIM1, POP7, RAB11B, SCIN, SNCA, WBP2

Column: 13195_2023_1242_MOESM2_ESM.pdf-2195-Unnamed_1
Genes (6): CDC27, CUL4A, DMTN, KAT2B, NEDD4L, SHLD1

Column: 13195_2023_1242_MOESM2_ESM.pdf-2199-Unnamed_0
Genes (13): ABCC4, AP2A1, B4GALT3, CRAT, FOXO3, GFUS, GLUL, GPX1, GSPT1, KAT2B, NINJ2, STOML2, WNK1

Column: 13195_2023_1242_MOESM2_ESM.pdf-2200-Unnamed_1
Genes (6): GSK3A, INPP5K, NKIRAS2, SLC2A1, SNCA, WDR45

Column: 13195_2023_1242_MOESM2_ESM.pdf-2203-Unnamed_0
Genes (7): BSG, DMTN, HDAC6, MARCHF2, SNCA, ST3GAL1, WASF2

Column: 13195_2023_1242_MOESM2_ESM.pdf-2207-Unnamed_0
Genes (7): ANK1, BSG, GNAS, SLC2A1, SLC4A1, SMG7, TUBB4B

Column: 13195_2023_1242_MOESM2_ESM.pdf-2210-Unnamed_0
Genes (6): DOCK7, FOXP2, HAGH, NME4, STOML2, TRPC3

Column: 13195_2023_1242_MOESM2_ESM.pdf-2212-Unnamed_1
Genes (10): ARL6IP1, COLEC12, GATA1, GLUL, GREM1, MARCHF6, MT2A, NFIA, ST3GAL1, UBE2F

Column: 13195_2023_1242_MOESM2_ESM.pdf-2213-Unnamed_1
Genes (9): BCL2L1, CDC27, GREM1, PEX10, PIM1, SLC2A1, SNCA, TRPC3, ZDHHC3

Column: 13195_2023_1242_MOESM2_ESM.pdf-2216-Unnamed_0
Genes (8): FGF23, LGALS3, MED25, PPM1A, REXO2, SLC2A1, SLC4A1, TMEM63B

Column: 13195_2023_1242_MOESM2_ESM.pdf-2218-BP2
Genes (7): GMPR, MRPS7, NFE2, NME4, RGS10, SNCA, STOM

Column: 13195_2023_1242_MOESM2_ESM.pdf-2219-Unnamed_0
Genes (10): ABCC4, ANK1, BRD4, LGALS3, LGALS9, RDH11, SNCA, SOX6, STOML2, TXNRD2

Column: 13195_2023_1242_MOESM2_ESM.pdf-2220-Unnamed_0
Genes (5): CAPRIN2, GREM1, INPP5K, PIM1, YBX3

Column: 13195_2023_1242_MOESM2_ESM.pdf-2222-Unnamed_1
Genes (7): ANK1, CALM3, CHMP4B, MARCHF2, MT2A, SHLD1, SNCA

Column: 13195_2023_1242_MOESM2_ESM.pdf-2225-Unnamed_0
Genes (9): APOBEC3C, CALM3, FGF23, HK1, LGALS9, PEX10, SOX6, TAL1, VTI1B

Column: 13195_2023_1242_MOESM2_ESM.pdf-2226-Unnamed_1
Genes (5): ENTPD5, FURIN, GREM1, STOM, WDR13

Column: 13195_2023_1242_MOESM2_ESM.pdf-2227-Unnamed_0
Genes (5): GATA1, ST3GAL1, STK11, STMP1, WNK1

Column: 13195_2023_1242_MOESM2_ESM.pdf-2229-Unnamed_1
Genes (7): BAG6, DOCK7, FLCN, GATA1, PINK1, SOX6, TRIM58

Column: 13195_2023_1242_MOESM2_ESM.pdf-2231-Unnamed_1
Genes (6): COLEC12, DNAJB2, INPP5K, MCOLN1, PNPLA2, TNIP1

Column: 13195_2023_1242_MOESM2_ESM.pdf-2232-Unnamed_1
Genes (9): ABCC4, BPGM, GET3, KCNJ3, LGALS3, PANX1, PKM, RNF14, SLC2A1

Column: 13195_2023_1242_MOESM2_ESM.pdf-2235-BB_BCL2L1
Genes (12): CTSB, GATA1, GREM1, INPP5K, NEIL2, NFE2, ORMDL3, POP7, PSME4, RAB11B, STK11, ZDHHC3

Column: 13195_2023_1242_MOESM2_ESM.pdf-2236-Unnamed_0
Genes (7): BCL2L1, FLCN, GREM1, LGALS3, LGALS9, MAP2K3, YBX1

Column: 13195_2023_1242_MOESM2_ESM.pdf-2239-Unnamed_0
Genes (9): CALM3, FKBP8, FLCN, GREM1, PINK1, PNPLA2, RAB11B, SNCA, UBB

Column: 13195_2023_1242_MOESM2_ESM.pdf-2240-Unnamed_1
Genes (11): ADIPOR1, CALM3, DAW1, FOXO4, PEX10, PSME4, SNCA, SNX3, STK11, STMP1, WBP2

Column: 13195_2023_1242_MOESM2_ESM.pdf-2241-Unnamed_0
Genes (7): CHMP4B, EIF2AK1, FOXO3, HDAC6, MAP2K2, PINK1, ZDHHC2

Column: 13195_2023_1242_MOESM2_ESM.pdf-2246-Unnamed_1
Genes (7): BAG6, FOXO3, NME4, OST4, SNCA, TESC, UBB

Column: 13195_2023_1242_MOESM2_ESM.pdf-2247-Unnamed_0
Genes (9): ARL6IP1, COLEC12, GREM1, KAT2B, LGALS9, PRDX6, RAB11B, SNCA, YIPF6

Column: 13195_2023_1242_MOESM2_ESM.pdf-2248-Unnamed_0
Genes (8): BCL2L1, CHMP4B, LGALS3, NEDD4L, PNPLA2, SNCA, SOX6, STMP1

Column: 13195_2023_1242_MOESM2_ESM.pdf-2252-Unnamed_1
Genes (10): APOBEC3C, CDC34, FOXP2, GLUL, MED25, OST4, SLC4A1, SLC7A5, TOLLIP, WASF2

Column: 13195_2023_1242_MOESM2_ESM.pdf-2254-KRT1
Genes (7): FURIN, GPS2, GREM1, MT2A, NSUN3, RAB11B, YBX3

Column: 13195_2023_1242_MOESM2_ESM.pdf-2255-Unnamed_0
Genes (7): ABCC4, FOXO3, GSK3A, HSPB1, MAP2K2, SKP1, SLC43A1

Column: 13195_2023_1242_MOESM2_ESM.pdf-2258-Unnamed_0
Genes (11): APOBEC3C, BCL2L1, GATA1, MBNL3, NEIL2, NME4, PINK1, RAB11B, SNCA, TOLLIP, WNK1

Column: 13195_2023_1242_MOESM2_ESM.pdf-2259-Unnamed_0
Genes (11): FIS1, GPX1, GREM1, HDAC6, HK1, KCNJ3, KRT1, LGALS3, MAP2K2, NFIA, NME4

Column: 13195_2023_1242_MOESM2_ESM.pdf-2260-Unnamed_1
Genes (5): ADIPOR1, GSK3A, LGALS9, MAP2K2, PINK1

Column: 13195_2023_1242_MOESM2_ESM.pdf-2262-Unnamed_0
Genes (7): B4GALT3, BLVRB, CALM3, CDKL1, PLEK2, SNX3, TRIP12

Column: 13195_2023_1242_MOESM2_ESM.pdf-2265-Unnamed_0
Genes (10): CALM3, GPX1, LGALS9, MARCHF6, MYL4, NSUN3, ORMDL3, PNPLA2, PRDX2, STOML2

Column: 13195_2023_1242_MOESM2_ESM.pdf-2267-Unnamed_0
Genes (6): BAG6, CALM3, COLEC12, MCOLN1, PINK1, WNK1

Column: 13195_2023_1242_MOESM2_ESM.pdf-2272-Unnamed_0
Genes (11): ADIPOR1, APOBEC3C, CSDE1, CTSB, GPS2, HOOK3, INPP5K, PBX1, SHARPIN, SND1, TPM1

Column: 13195_2023_1242_MOESM2_ESM.pdf-2273-Unnamed_0
Genes (9): ABCC4, B4GALT3, GNAS, LGALS9, NFE2, NUDT4, PINK1, SNCA, YOD1

Column: 13195_2023_1242_MOESM2_ESM.pdf-2275-Unnamed_0
Genes (9): ABCC4, CALM3, CARM1, GPS2, LGALS9, PHOSPHO1, SLC1A5, WASF2, WNK1

Column: 13195_2023_1242_MOESM2_ESM.pdf-2276-Unnamed_1
Genes (11): ALDH5A1, CDC34, FURIN, GATA1, PHOSPHO1, PNPLA2, RNF115, SHLD1, SMOX, SNCA, YBX3

Column: 13195_2023_1242_MOESM2_ESM.pdf-2277-Unnamed_1
Genes (8): APOBEC3C, CALM3, DMTN, GREM1, NEDD4L, PINK1, PKM, UBB

Column: 13195_2023_1242_MOESM2_ESM.pdf-2280-Unnamed_0
Genes (11): ABCC4, AP2A1, ARL6IP1, CHPT1, GSK3A, HK1, NEIL2, RAB11B, SHARPIN, SLC4A1, YOD1

Column: 13195_2023_1242_MOESM2_ESM.pdf-2281-Unnamed_0
Genes (11): CALM3, CHMP4B, FIS1, GLUL, GPX4, HPS1, KCNJ3, KRT1, OPTN, RGS10, UCP2

Column: 13195_2023_1242_MOESM2_ESM.pdf-2284-Unnamed_0
Genes (12): ANP32B, BRD4, CALM3, CHMP4B, GATA1, HK1, MED25, NEIL2, NME4, SCYL3, SMOX, TRPC3

Column: 13195_2023_1242_MOESM2_ESM.pdf-2285-Unnamed_0
Genes (7): BCL2L1, CALM3, GREM1, KCNJ3, RNF10, TAL1, TOLLIP

Column: 13195_2023_1242_MOESM2_ESM.pdf-2288-Unnamed_0
Genes (5): ABCC4, ATF5, PNPLA2, TPGS2, TRPC3

Column: 13195_2023_1242_MOESM2_ESM.pdf-2289-Unnamed_1
Genes (6): APOBEC3C, GPX1, HSPB1, PINK1, SOX6, WBP2

Column: 13195_2023_1242_MOESM2_ESM.pdf-2294-Unnamed_0
Genes (11): APOBEC3C, CALM3, CDC34, GSK3A, INPP5K, LGALS9, NME4, PIM1, PIP4K2A, PRDX6, STOM

Column: 13195_2023_1242_MOESM2_ESM.pdf-2298-Unnamed_1
Genes (7): AGPAT3, ATF5, GMPR, LGALS9, MAF1, MPST, PDK2

Column: 13195_2023_1242_MOESM2_ESM.pdf-2307-Unnamed_0
Genes (8): CALM3, DMTN, GPX1, HK1, KAT2B, RNF10, WDTC1, WNK1

Column: 13195_2023_1242_MOESM2_ESM.pdf-2310-Unnamed_0
Genes (9): BAG6, FKBP8, NPRL3, PEX10, RUNDC3A, STK11, STOML2, TRPC3, VTI1B

Column: 13195_2023_1242_MOESM2_ESM.pdf-2311-Unnamed_0
Genes (8): BCL2L1, CALM3, CAPRIN2, FURIN, GREM1, SUN3, WASF2, ZDHHC2

Column: 13195_2023_1242_MOESM2_ESM.pdf-2314-Unnamed_0
Genes (7): ABCC4, APOBEC3C, G6PD, MON1B, NSUN3, POLD4, TRPC3

Column: 13195_2023_1242_MOESM2_ESM.pdf-2315-Unnamed_0
Genes (8): AGPAT3, CALM3, LGALS9, MT2A, NME4, PIM1, STOML2, TMOD1

Column: 13195_2023_1242_MOESM2_ESM.pdf-2319-Unnamed_0
Genes (7): BCL2L1, CALM3, DAW1, FURIN, GPX1, LGALS3, SHLD1

Column: 13195_2023_1242_MOESM2_ESM.pdf-2321-Unnamed_1
Genes (7): CHMP4B, CLK3, GPX1, MT2A, POP7, TMEM63B, WBP2

Column: 13195_2023_1242_MOESM2_ESM.pdf-2323-Unnamed_1
Genes (7): CHID1, CHMP4B, FGF23, KCNJ3, NEDD4L, RAB11B, SELENOK

Column: 13195_2023_1242_MOESM2_ESM.pdf-2325-Unnamed_0
Genes (10): ADIPOR1, BCL2L1, CA1, DMTN, HAGH, KAT2B, MAP2K7, MPST, NDUFV3, PINK1

Column: 13195_2023_1242_MOESM2_ESM.pdf-2326-Unnamed_0
Genes (6): GREM1, GSK3A, KCNJ3, LGALS9, MIMS2, OPTN

Column: 13195_2023_1242_MOESM2_ESM.pdf-2329-Unnamed_0
Genes (8): DAW1, LGALS9, NSUN3, NUDT4, RNF10, SHLD1, ST3GAL1, UBB

Column: 13195_2023_1242_MOESM2_ESM.pdf-2330-Unnamed_1
Genes (7): BRD4, EPB41, FOXO3, MT2A, PIM1, PNPLA2, TF

Column: 13195_2023_1242_MOESM2_ESM.pdf-2332-Unnamed_1
Genes (10): CALM3, CHMP4B, FGF23, FUNDC2, KCNJ3, MAP2K2, PNPLA2, REXO2, USP27X, YBX3

Column: 13195_2023_1242_MOESM2_ESM.pdf-2336-Unnamed_0
Genes (7): BAG6, CUL4A, MAP2K7, PINK1, SLC2A1, SND1, TPM1

Column: 13195_2023_1242_MOESM2_ESM.pdf-2340-Unnamed_7
Genes (7): ALDH5A1, CDC27, DAW1, FURIN, KAT2B, NKIRAS2, RNF10

Column: 13195_2023_1242_MOESM2_ESM.pdf-2343-Unnamed_0
Genes (7): ANK1, ARL6IP1, LGALS9, NUDT4, SHLD1, SLC7A5, SYMPK

Column: 13195_2023_1242_MOESM2_ESM.pdf-2344-Unnamed_1
Genes (8): CALM3, FOXO3, INPP5K, MPP1, PLP1, SLC2A1, UBB, ZDHHC2

Column: 13195_2023_1242_MOESM2_ESM.pdf-2346-Unnamed_1
Genes (11): ABCC4, BCL2L1, FGF23, GREM1, GSK3A, HAGH, LGALS9, MAP2K2, PRDX2, SYMPK, YBX3

Column: 13195_2023_1242_MOESM2_ESM.pdf-2350-Unnamed_1
Genes (5): DYNLRB1, GREM1, KRT1, RNF10, YOD1

Column: 13195_2023_1242_MOESM2_ESM.pdf-2352-Unnamed_1
Genes (6): ABCC4, AP2M1, GSK3A, NEIL2, OSBP2, TAL1

Column: 13195_2023_1242_MOESM2_ESM.pdf-2354-Unnamed_0
Genes (12): ADIPOR1, ARL6IP1, BAG6, CALM3, COLEC12, DMTN, GPX1, KRT1, PIM1, STK11, WDTC1, YBX3

Column: 13195_2023_1242_MOESM2_ESM.pdf-2357-Unnamed_0
Genes (9): ADD1, ANK1, BRD4, CALM3, CDC34, FOXJ2, HSPB1, LGALS9, UBB

Column: 13195_2023_1242_MOESM2_ESM.pdf-2358-Unnamed_0
Genes (8): ANK1, FLCN, GATA1, KAT2B, LGALS9, NUDT4, SNCA, UCP2

Column: 13195_2023_1242_MOESM2_ESM.pdf-2361-Unnamed_1
Genes (9): GATA1, GPS2, GREM1, KRT1, MAP2K2, MAP2K7, PEX10, SHLD1, SNCA

Column: 13195_2023_1242_MOESM2_ESM.pdf-2366-Unnamed_1
Genes (7): ASCC2, GFUS, INPP5K, LGALS9, PNPLA2, SNCA, TESC

Column: 13195_2023_1242_MOESM2_ESM.pdf-2371-Unnamed_1
Genes (8): BRD4, BSG, CALM3, CHMP4B, FLCN, HOOK3, RIOK3, VTI1B

Column: 13195_2023_1242_MOESM2_ESM.pdf-2373-Unnamed_0
Genes (8): CALM3, FOXO3, FURIN, GATA1, GNA12, HSPB1, RIOK3, SNCA

Column: 13195_2023_1242_MOESM2_ESM.pdf-2374-Unnamed_1
Genes (8): ALAS2, CDC27, CHMP4B, DMTN, GREM1, MT2A, PIM1, USP27X

Column: 13195_2023_1242_MOESM2_ESM.pdf-2380-Unnamed_0
Genes (8): CHMP4B, FURIN, GREM1, LGALS9, MRPS7, NPRL3, PRDX2, SNCA

Column: 13195_2023_1242_MOESM2_ESM.pdf-2383-Unnamed_1
Genes (8): CDC27, LGALS9, MARCHF8, PEX10, SNCA, STK11, STOML2, TF

Column: 13195_2023_1242_MOESM2_ESM.pdf-2384-Unnamed_0
Genes (7): FURIN, GATA1, LGALS3, MICAL2, SHLD1, USP27X, WNK1

Column: 13195_2023_1242_MOESM2_ESM.pdf-2386-Unnamed_1
Genes (11): BAG6, CDC27, CDKL1, CHMP4B, FOXO3, GREM1, NEDD4L, ORMDL3, PIM1, SCIN, STK11

Column: 13195_2023_1242_MOESM2_ESM.pdf-2389-Unnamed_0
Genes (6): KRT1, LGALS9, NEDD4L, OSBP2, TESC, TRPC3

Column: 13195_2023_1242_MOESM2_ESM.pdf-2392-Unnamed_1
Genes (7): CHMP4B, GPS2, GREM1, LGALS3, LGALS9, MAP2K7, PIP4K2A

Column: 13195_2023_1242_MOESM2_ESM.pdf-2394-Unnamed_7
Genes (6): FOXO3, GLUL, NDUFV3, POLR1D, SHLD1, SLC2A1

Column: 13195_2023_1242_MOESM2_ESM.pdf-2398-Unnamed_1
Genes (6): BAG6, CDC27, LGALS9, NPRL3, SHLD1, TAL1

Column: 13195_2023_1242_MOESM2_ESM.pdf-2400-RNF10_ORMDL3
Genes (8): BCL2L1, CHID1, CYB5R3, MAP2K7, TAL1, UBB, VTI1B, ZDHHC3

Column: 13195_2023_1242_MOESM2_ESM.pdf-2403-Unnamed_0
Genes (8): BSG, CALM3, GREM1, KRT1, LGALS9, MBNL3, SLC4A1, STK11

Column: 13195_2023_1242_MOESM2_ESM.pdf-2406-Unnamed_1
Genes (9): BRD4, LGALS9, MED25, NPRL3, POLD4, RNF115, TAL1, TRAPPC5, VTI1B

Column: 13195_2023_1242_MOESM2_ESM.pdf-2408-Unnamed_1
Genes (8): CHMP4B, CYB5R3, GNA12, GSK3A, MBNL3, MED25, MPST, PPM1A

Column: 13195_2023_1242_MOESM2_ESM.pdf-2409-Unnamed_1
Genes (9): BAG6, CHMP4B, CYB5R3, FURIN, KCNJ3, NSUN3, SLC4A1, TF, VTI1B

Column: 13195_2023_1242_MOESM2_ESM.pdf-2410-Unnamed_0
Genes (7): CDKL1, LGALS9, MICAL2, NEDD4L, SNCA, TPM1, VLDLR

Column: 13195_2023_1242_MOESM2_ESM.pdf-2412-Unnamed_0
Genes (8): CAPRIN2, FGF23, FOXO3, LGALS9, NAPA, NSUN3, PNPLA2, SMG7

Column: 13195_2023_1242_MOESM2_ESM.pdf-2420-Unnamed_0
Genes (6): GLUL, GREM1, PINK1, SLC7A5, SOX6, ZMAT2

Column: 13195_2023_1242_MOESM2_ESM.pdf-2424-Unnamed_1
Genes (8): AP2A1, KAT2B, KRT1, NFE2, POLR1D, UBA52, WNK1, ZMAT2

Column: 13195_2023_1242_MOESM2_ESM.pdf-2425-Unnamed_0
Genes (6): APOBEC3C, MAP2K2, PHOSPHO1, REXO2, RIOK3, SNX3

Column: 13195_2023_1242_MOESM2_ESM.pdf-2432-2
Genes (8): ABCC4, ADIPOR1, CARM1, GDE1, MAP2K7, SHLD1, SLC4A1, SYMPK

Column: 13195_2023_1242_MOESM2_ESM.pdf-2433-Unnamed_0
Genes (11): CHMP4B, DAW1, FGF23, G6PD, GFI1B, H2AJ, KCNJ3, LGALS9, RNF115, SCIN, TF

Column: 13195_2023_1242_MOESM2_ESM.pdf-2434-Unnamed_0
Genes (8): BRD4, CARM1, CRAT, EPOR, GREM1, KLC3, PBX1, TAL1

Column: 13195_2023_1242_MOESM2_ESM.pdf-2440-Unnamed_1
Genes (6): ATF5, FKBP8, FLCN, GREM1, KLC3, SHLD1

Column: 13195_2023_1242_MOESM2_ESM.pdf-2443-Unnamed_0
Genes (7): ADIPOR1, BSG, DDB1, DYNLRB1, KCNJ3, POMGNT2, SHLD1

Column: 13195_2023_1242_MOESM2_ESM.pdf-2444-Unnamed_0
Genes (7): ADD1, ADIPOR1, CARM1, FLCN, GPX1, SHLD1, SNCA

Column: 13195_2023_1242_MOESM2_ESM.pdf-2449-Unnamed_1
Genes (6): ALAS2, EPOR, INPP5K, KCNJ3, NEIL2, SLC6A8

Column: 13195_2023_1242_MOESM2_ESM.pdf-2580-Unnamed_1
Genes (10): CTTN, EIF3B, FIS1, GATAD2A, MYL9, RAB27B, RIOK3, SCN1B, SIN3A, ZDHHC2

Column: 13195_2023_1242_MOESM2_ESM.pdf-2592-Unnamed_0
Genes (8): BPGM, CRAT, CTTN, CYB5R3, LARP1, SLC48A1, TMEM86B, TRPC3

Column: 13195_2023_1242_MOESM2_ESM.pdf-2602-Unnamed_0
Genes (10): BAG1, INPP5K, ITGB3, LARP1, MYL4, RIOK3, TENT5C, TRPC3, TXNRD2, YWHAH

Column: 13195_2023_1242_MOESM2_ESM.pdf-2604-Unnamed_1
Genes (9): ABCC4, ANO6, DNAJB2, EMC3, GTPBP1, INPP5K, PSMF1, RDH11, VLDLR

Column: 13195_2023_1242_MOESM2_ESM.pdf-2606-Unnamed_0
Genes (6): ABCC4, GATA1, KCNJ3, TERF2, TMEM63B, YWHAH

Column: 13195_2023_1242_MOESM2_ESM.pdf-2607-Unnamed_0
Genes (7): BNIP3L, INPP5K, PIP4K2A, PPP2R5B, SLC1A5, STK11, TMOD1

Column: 13195_2023_1242_MOESM2_ESM.pdf-2608-Unnamed_0
Genes (10): ANO6, BEX3, GFUS, GREM1, MAP2K7, SLC2A1, SLC38A5, TMEM63B, TOLLIP, TRAK2

Column: 13195_2023_1242_MOESM2_ESM.pdf-2628-Unnamed_1
Genes (11): ALAD, EIF2AK1, FIS1, GUCY1A1, MYLK, RNF10, SLC2A1, SLC38A5, SNAP25, TERF2, UBB

Column: 13195_2023_1242_MOESM2_ESM.pdf-2629-Unnamed_0
Genes (10): ADA, ALAD, ALAS2, CARM1, EMC3, FIS1, GREM1, LMNA, RAB11B, YOD1

Column: 13195_2023_1242_MOESM2_ESM.pdf-2631-Unnamed_0
Genes (7): FGF23, FOXO3, INPP5K, PIP4K2A, SESN3, TFDP1, YOD1

Column: 13195_2023_1242_MOESM2_ESM.pdf-2638-Unnamed_0
Genes (12): ADA, DAB2, FOXO3, GSPT1, GUCY1A1, HK1, MYLK, PDK2, PIM1, SLC48A1, ST3GAL1, WBP2

Column: 13195_2023_1242_MOESM2_ESM.pdf-2639-Unnamed_1
Genes (9): ADA, ALDH5A1, ANK1, BLVRB, CARM1, GREM1, HOOK3, RIOK3, WNK1

Column: 13195_2023_1242_MOESM2_ESM.pdf-2640-Unnamed_1
Genes (9): ADA, AK1, ANK1, BLVRB, CDC34, GREM1, GUCY1A1, LARP1, PPP2R5B

Column: 13195_2023_1242_MOESM2_ESM.pdf-2641-Unnamed_0
Genes (11): CLIC4, DMTN, EHD3, EPB41, HK1, NEDD4L, PIM1, SLC1A5, SNCA, TERF2, WNK1

Column: 13195_2023_1242_MOESM2_ESM.pdf-2649-Unnamed_1
Genes (9): BLVRB, GBGT1, NOMO1, RNF40, RPIA, TAL1, TOLLIP, WBP2, ZDHHC2

Column: 13195_2023_1242_MOESM2_ESM.pdf-2650-Unnamed_0
Genes (8): ADA, CARM1, FLNA, GATA1, KAT2B, MCUR1, SLC38A5, SNCA

Column: 13195_2023_1242_MOESM2_ESM.pdf-2651-Unnamed_0
Genes (8): ADA, BAG6, CLU, GATA1, GREM1, SNCA, WDR13, WNK1

Column: 13195_2023_1242_MOESM2_ESM.pdf-2652-Unnamed_1
Genes (8): GUCY1A1, ITGB3, LMNA, PINK1, STMP1, TNIP1, TRAK2, YBX1

Column: 13195_2023_1242_MOESM2_ESM.pdf-2653-Unnamed_1
Genes (6): CARM1, GREM1, MAP2K2, MARCHF2, SESN3, ZDHHC2

Column: 13195_2023_1242_MOESM2_ESM.pdf-2657-Unnamed_1
Genes (10): ADA, CRAT, DMTN, ENTPD5, GPX1, ITGB3, PPM1A, TPGS2, UBB, WNK1

Column: 13195_2023_1242_MOESM2_ESM.pdf-2658-Unnamed_1
Genes (10): ADA, DAB2, FGF23, GREM1, INPP5K, PINK1, PRDX2, PSME4, TTC21A, YWHAH

Column: 13195_2023_1242_MOESM2_ESM.pdf-2659-Unnamed_0
Genes (11): ANO6, BRD4, FGF23, FLNA, GATA1, GREM1, HAGH, HK1, KAT2B, RNF10, SLC4A1
